Paper: PMC8324868
Gene lists read by software from the paper's tables and supplementary files (Rummagene). Names were converted to human gene symbols, whatever the organism studied; row order is not kept.

Column: 41419_2021_Article_4031.nxml--Gene
Caption: patients with CRC. The direct therapeutic strategies of splicing alterations can be divided into **3**  Treatment targets with alternative splicingBCLAF1PKMDVLHnRNP A1CD133P73BTKInhibitor of hnRNPK phosphorylationZAKTXL2Aurora-AVEGFRITGA6Inhibiting GSK3β kinase activityDVL2, ERBB2, LRP5, TCF7VDRKDM3A–SF3B1ZO-1
Genes (9): BRCA2, TP53, APC, BRF1, MCL1, PMS2, MSH2, DVL1, MLH1

Column: 41419_2021_Article_4031.nxml--Trans-regulation_factor
Genes (11): SRSF7, SRSF3, PRPF6, ESRP2, RBM4, SRSF6, EFTUD2, PHF5A, SRSF1, SRSF10, PTBP1

Column: 41419_2021_Article_4031.nxml--Splicing_target
Genes (20): CEACAM1, RAC1, MAP4K4, BCL2, HNRNPLL, LY96, PDCD4, CD44, TJP1, NOVA1, PKM, NUMB, MAP3K20, FAS, ITGA6, BCLAF1, MRPL33, KDM3A, DBF4B, PTBP1

Column: 41419_2021_Article_4031.nxml--Splicing_gene
Genes (14): TJP1, BCLAF1, MAP3K20, VDR, PKM, BTK, KDM3A, TP73, PROM1, NME9, DVL1, SF3B1, KDR, ITGA6

Column: 41419_2021_4031_MOESM1_ESM.docx-0-Gene
Caption: hallmarks of CRC, and highlighted the variants with clinical relevance (Fig. 3A–E; Supplementary Table **1**)  supplementary table
Genes (32): PKM, CIZ1, MAP3K20, TIA1, KLF6, NRP1, STAT3, ID1, MKNK2, TJP1, VEGFA, MRPL33, ITGA6, BTK, CEACAM1, POU5F1, NUMB, PROM1, HNRNPLL, BCL2L1, PADI2, CD44, BCLAF1, KDR, LGR5, RAF1, BARD1, TP73, GPR137, CXCR3, KRAS, DBF4B
